Paper: PMC12255780 (part 2 of 3)
Source: Rummagene, which extracts columns of genes from supplementary tables. Genes are given as human symbols even where the study used another organism, and not in the table's order.

Column: 41419_2025_7854_MOESM2_ESM.xlsx-I_DEGs_Both_vs_Ctrl-Unnamed_1
Genes (1580): AARD, ABCA2, ABCA4, ABCA8, ABCA9, ABCB1, ABCC2, ABCC9, ABCG2, ABCG4, ABI3BP, ABLIM2, ABR, ABTB3, ACE, ACE2, ACER3, ACKR2, ACP3, ACSL5, ACSM6, ACTA2, ACTBL2, ACTC1, ACTL10, ACYP1, ADAM12, ADAM8, ADAMTS12, ADAMTS13, ADAMTS19, ADAMTS20, ADAMTS4, ADAMTS6, ADAMTSL1, ADAP2, ADCK1, ADCY8, ADCYAP1, ADGRA2, ADGRE1, ADGRE5, ADGRF1, ADGRF5, ADGRL3, ADIRF, ADRA1B, ADRA2B, ADRB1, ADTRP, AFF3, AFP, AGMO, AGR2, AGT, AHNAK2, AHRR, AIM2, AK5, AK8, AKAP3, AKAP5, AKR1B1, AKR1B10, AKR1B15, AKR1C1, AKR1C2, AKR1C3, AKR1C4, AKR1D1, AKT3, ALDH16A1, ALDH1A3, ALDH3A1, ALK, ALOX5AP, ALPK2, AMTN, AMY1C, ANGPT2, ANGPT4, ANGPTL1, ANGPTL2, ANKFN1, ANKRD1, ANKRD30A, ANKRD36C, ANKS1B, ANO1, ANO9, ANOS1, ANPEP, ANXA6, AOAH, AOC2, AP1M2, APBB1IP, APCDD1L, APLN, APOBEC3C, APOBEC3D, APOBEC3G, APOBEC3H, APOD, APOL1, APOL4, AQP1, AQP3, AREG, ARG2, ARHGAP24, ARHGEF37, ARHGEF9, ARL15, ARL4D, ARMC12, ARMCX2, ARMH1, ARPIN, ARPP21, ARRDC4, ARSG, ARTN, ASB13, ASB2, ASB5, ASB9, ASTN1, ASXL3, ATAD2, ATF3, ATG7, ATG9B, ATP13A5, ATP1A2, ATP1B4, ATP6V0D2, ATP8A2, AURKC, B3GALT1, B3GNT4, B4GALNT2, B4GALNT3, B9D1, BASP1, BATF2, BBS9, BCAN, BCKDHB, BCL11A, BDKRB1, BDKRB2, BEAN1, BEND5, BEND7, BEST1, BEST2, BEX1, BEX2, BEX4, BHLHA15, BHLHE41, BIRC3, BLVRB, BMF, BMP10, BMP5, BRINP2, BRSK2, BSPRY, BTBD2, BTBD8, BTBD9, BTG2, C11orf86, C14orf39, C16orf46, C18orf54, C19orf18, C1QTNF1, C1QTNF3, C1S, C1orf105, C1orf116, C1orf54, C2CD4A, C2orf15, C2orf66, C2orf81, C3, C4orf17, C5AR1, C6orf58, C8orf34, C8orf89, C9orf57, CA9, CABLES1, CABS1, CABYR, CACNA1S, CACNG4, CACNG6, CACNG7, CALB1, CALB2, CALCRL, CALHM3, CAMK1D, CAMK2B, CAMK2N1, CAMP, CAMSAP3, CAPN3, CARF, CARMIL3, CATSPER1, CATSPER3, CATSPERB, CATSPERT, CATSPERZ, CBX8, CC2D2A, CCBE1, CCDC102B, CCDC110, CCDC141, CCDC146, CCDC152, CCDC158, CCDC170, CCDC190, CCDC191, CCDC69, CCDC87, CCDC92, CCL20, CCL26, CCN4, CCN5, CCND1, CCNE2, CCT6B, CD22, CD24, CD247, CD274, CD36, CD69, CD79A, CD82, CD86, CDC42BPG, CDC6, CDH11, CDH13, CDH24, CDH3, CDHR4, CDK2, CDK20, CDK5RAP2, CDSN, CDT1, CEACAM3, CEACAM5, CEACAM6, CEBPD, CELSR2, CEMIP, CEND1, CEP112, CEP20, CES1, CFAP44, CFAP45, CFAP70, CFD, CFHR1, CGA, CHAC1, CHGA, CHI3L2, CHRNA6, CHRNA9, CHRNE, CIBAR2, CILP, CIMAP2, CITED1, CKMT2, CLCA2, CLCF1, CLDN10, CLDN11, CLDN2, CLDN3, CLEC12B, CLEC19A, CLEC1A, CLEC1B, CLEC5A, CLEC7A, CLIC2, CLIC3, CLIP4, CLMN, CLSPN, CLTRN, CLYBL, CMKLR2, CNGA1, CNIH3, CNN1, CNTN1, CNTNAP1, CNTNAP2, COA6, COBL, COL11A1, COL13A1, COL15A1, COL16A1, COL17A1, COL18A1, COL24A1, COL27A1, COL3A1, COL4A3, COL4A5, COL5A1, COL5A2, COL6A1, COL6A2, COL6A3, COL8A1, COL9A2, COLGALT2, COLQ, CORO6, COX6B2, COX7B2, COXFA4L3, CP, CPA2, CPA4, CPEB1, CPLX1, CREB3L3, CREG2, CREM, CRISP3, CRYAB, CRYBG2, CSAG2, CSF2, CSF3, CSGALNACT1, CSMD2, CSMD3, CSRP3, CSTA, CT83, CTH, CTSO, CTSS, CTTNBP2, CUBN, CX3CL1, CXCL10, CXCL8, CXXC4, CYB5D2, CYB5R2, CYP19A1, CYP24A1, CYP2U1, CYP3A7, CYP4F11, CYP4F3, CYTH4, DACH1, DAND5, DAPK1, DAPP1, DCHS2, DCLK1, DCLK2, DCN, DCP1B, DCSTAMP, DDI2, DDIAS, DDIT3, DDN, DDX10, DEFB114, DENND2A, DEPP1, DGKH, DGKI, DHH, DHRS3, DIO2, DIRAS3, DLX4, DLX5, DLX6, DMBT1, DMBX1, DMD, DMRT3, DNAAF8, DNAH1, DNAH10, DNAI7, DNAJB4, DNASE2B, DNER, DONSON, DPF3, DPYSL4, DRC1, DRGX, DSCC1, DTD1, DTL, DTX3, DTX4, DUSP1, DUSP21, DZANK1, E2F1, E2F2, EBI3, ECM1, EDN1, EDN2, EDNRB, EEFSEC, EFEMP1, EFNB3, EFR3B, EGF, EGFLAM, EGR1, EHD3, EHF, EID3, EIF5A2, ELAPOR1, ELF3, ELOVL7, EML1, EML5, ENG, ENOX1, ENOX2, ENPP2, ENTPD3, EPB41L3, EPGN, EPHA1, EPHA10, EPHA3, EPHB2, EPS8L1, EPS8L3, EREG, ERICH5, ERMN, ESM1, ESPN, ESRRB, ESYT3, ETFBKMT, ETV1, EVI2A, EVI2B, EXOC4, F2RL2, FAAH2, FABP4, FAM110C, FAM124B, FAM135B, FAM171B, FAM177B, FAM20A, FAM24B, FAM3D, FAM43A, FAM78A, FAM78B, FAM9B, FANCF, FAP, FAR2, FAT3, FBLN2, FBLN7, FBP1, FCGBP, FCRLB, FER1L6, FERMT3, FEZ1, FGD3, FGF14, FGF16, FGF19, FGF21, FGFBP1, FGG, FGL2, FHOD3, FIBCD1, FJX1, FKBP7, FLACC1, FLI1, FLNC, FLRT1, FMN1, FMNL1, FNDC10, FNDC11, FOXA2, FOXL2NB, FREM1, FSCN1, FSCN2, FSIP1, FTCDNL1, FUOM, FUT8, FYB1, FZD2, G0S2, GABRG1, GABRG3, GABRQ, GAGE2A, GALNT10, GARIN1A, GARIN5A, GAS2, GASK1B, GAST, GBP1, GBP4, GBP6, GBP7, GCKR, GCLM, GCNA, GCNT3, GCSAML, GDAP1L1, GDPD4, GGACT, GIMAP2, GIPC2, GJA10, GJC1, GJC2, GLA, GLIS1, GLIS3, GLP2R, GLRA3, GLS2, GLYATL3, GM2A, GMDS, GNA14, GNAZ, GNG2, GNG7, GNGT2, GOLGA8J, GP9, GPAT3, GPC4, GPC6, GPM6B, GPNMB, GPR132, GPR156, GPR37L1, GPR39, GPR65, GPR68, GPRC5A, GPRC5C, GPX2, GRAMD1B, GRAP, GREM1, GRIA2, GRIN2A, GRM2, GSG1, GSR, GTPBP2, GUCY1A1, GUCY1A2, GXYLT2, H2AB1, H2AB3, HACD2, HACD4, HAO1, HAPLN1, HAS3, HBEGF, HCAR1, HCLS1, HDC, HDGFL3, HECW1, HEPHL1, HES7, HGD, HGF, HHAT, HHIPL2, HID1, HIVEP3, HKDC1, HLA-DOB, HLA-DPA1, HLA-DRA, HLA-DRB1, HLA-DRB5, HLCS, HMGA2, HMOX1, HOXA13, HOXB13, HOXB3, HOXB7, HOXB8, HOXC10, HOXC4, HOXC8, HPD, HPGD, HR, HRG, HSD17B13, HSD17B2, HSD3B7, HSPA6, HSPB8, HSPG2, HTRA1, HTRA3, HUS1B, HVCN1, ICA1, ICA1L, ICOSLG, ID3, IER5L, IFI35, IFNG, IFT70A, IGDCC4, IGF1, IGF2, IGFBP2, IGFBP3, IGSF10, IGSF23, IKBKE, IL11, IL12A, IL13RA2, IL15RA, IL1B, IL1R2, IL1RAPL2, IL1RN, IL21R, IL2RG, IL32, IL33, IL33R, IL36G, IL36RN, IL37, IL4I1, IMMP2L, INAFM1, INHBB, INHBE, INO80C, INSL4, INSYN2B, IQCF1, IRAK2, IRAK3, IRF1, IRF2BPL, IRF6, IRF7, ISL2, ITGB2, ITGB4, ITGB8, ITGBL1, JAG2, JAKMIP2, JAKMIP3, JAM2, JAM3, JDP2, JPH4, JUP, KAT14, KAZN, KCNE3, KCNE4, KCNF1, KCNG3, KCNJ15, KCNJ2, KCNJ6, KCNK12, KCNK13, KCNK3, KCNK9, KCNS3, KCNT2, KCNU1, KCTD4, KCTD8, KDR, KHDC1L, KIAA0825, KIAA1210, KIAA1549L, KIF12, KIF5A, KISS1R, KL, KLHDC1, KLHDC7B, KLHL35, KLHL41, KLHL5, KLK10, KLK14, KLK5, KMO, KPNA7, KPRP, KREMEN2, KRT16, KRT17, KRT32, KRT34, KRT39, KRT6B, KRT79, KRT81, KRT83, KRT86, KRTAP1-5, KRTAP13-2, KRTAP20-2, KRTAP21-2, KRTAP3-1, KRTAP4-1, KRTAP4-4, KRTAP4-9, KRTAP7-1, KRTCAP3, KSR2, L1TD1, LAMA2, LAMA3, LAMA4, LAMA5, LAMB4, LAX1, LAYN, LBH, LCN2, LCP1, LEPR, LFNG, LGALS1, LGALS4, LGR5, LHPP, LIAT1, LIF, LINGO2, LIPE, LONRF1, LOXL1, LPCAT1, LPL, LRFN5, LRG1, LRP2, LRRC17, LRRC39, LRRC4B, LSAMP, LTBP1, LUM, LVRN, LY6K, LY9, LY96, LYN, LYPD1, LYPD3, LYZ, MACROD1, MACROD2, MAFA, MAFG, MAG, MAGEA4, MAGEB1, MAGED4, MAGED4B, MAML2, MAP2, MAP2K6, MAP3K14, MAP4K4, MAP6, MAPT, MARK1, MASP1, MB21D2, MBOAT4, MCC, MCF2L2, MDGA2, MDH1B, MEIOB, MEOX1, MEP1B, MEPE, METAP1D, METTL25, MEX3B, MFAP2, MFNG, MGAT4A, MGP, MICB, MINAR1, MIOX, MISP, MLC1, MLF1, MLLT11, MMP1, MMP10, MMP12, MMP13, MMP15, MMP17, MMP20, MMP3, MMP7, MN1, MND1, MNS1, MOB3B, MOB3C, MPRIP, MPZ, MPZL2, MRAP2, MRAS, MS4A7, MSMP, MSRB3, MT1F, MT1X, MT2A, MTHFD2L, MTMR8, MUC13, MUC15, MUC19, MUC2, MUC5AC, MUC5B, MUC6, MUC7, MUSK, MXD1, MYBPC1, MYCL, MYCT1, MYL10, MYLK, MYO16, MYO1D, MYT1, MZB1, N4BP3, NAALADL2, NAIP, NAP1L3, NAV1, NAV3, NBPF4, NCAM2, NCF2, NCKAP5, NDRG4, NDST4, NEBL, NEFL, NEIL3, NEMP1, NEURL3, NFATC2, NFE2L3, NFKBIA, NFKBIZ, NGF, NHERF2, NKAIN3, NKX2-1, NKX3-1, NLRC4, NLRP10, NLRP11, NLRP12, NMUR2, NOL4, NOS3, NOTCH3, NOVA2, NOX5, NPAS2, NPFFR2, NPIPA1, NPR1, NPTX1, NPTXR, NPW, NPY1R, NR1I2, NR3C2, NR4A1, NR4A2, NR5A2, NRAP, NRCAM, NREP, NRG1, NRG2, NRIP1, NRN1L, NRXN1, NSUN3, NSUN7, NTMT2, NTN1, NTN5, NTRK2, NTS, NTSR1, NUDT18, NUDT7, NWD1, NXF3, NXPH3, ODAD2, ODAM, ODF1, OLAH, OLFML2A, OLR1, OMA1, OR10AC1, OR14K1, OR2L3, OR2M2, OR2M3, OR2M5, OR2T33, OR8D1, OSGIN1, OSGIN2, OSR2, OSTN, OTOF, OTUB2, OVCH1, OXTR, P2RX7, P2RY2, P3H3, PABPC5, PACSIN1, PADI3, PAGE1, PAH, PALM3, PALMD, PAMR1, PAPLN, PAPPA2, PAQR8, PARM1, PARP4, PAX5, PBLD, PBX1, PCBP3, PCDH12, PCDH15, PCDHA8, PCDHB14, PCDHGA10, PCDHGA4, PCDHGA9, PCDHGB2, PCDHGB7, PCDHGC3, PCDHGC5, PCLAF, PCSK5, PDCD1LG2, PDE1A, PDE4B, PDE7B, PDGFA, PDGFB, PDGFRA, PDPN, PDZD7, PDZK1IP1, PECAM1, PEX5L, PFKFB1, PGR, PHOSPHO1, PI3, PIANP, PIEZO2, PIK3AP1, PIK3C2G, PIPOX, PKD1L3, PKHD1L1, PKMYT1, PKP3, PLA2G4A, PLA2G4C, PLAAT2, PLCB2, PLCH2, PLCXD2, PLCZ1, PLD1, PLEKHB1, PLET1, PLIN1, PLK1, PLLP, PLN, PLPP4, PLPP7, PMFBP1, PMVK, PODXL, POF1B, POTEB3, POU2F2, POU3F2, PPARGC1A, PPBP, PPDPFL, PPM1H, PPP2R2B, PPP3CB, PRB1, PRDM1, PRDM16, PRDM9, PREX2, PRG4, PRICKLE2, PRKAR1B, PRKCA, PRKN, PRND, PROKR1, PROM1, PRR29, PRRX2, PRSS2, PSD2, PSD3, PSEN2, PSMC3IP, PTCH1, PTGES, PTGR1, PTHLH, PTK2B, PTK7, PTP4A3, PTPN5, PTPRC, PTPRD, PTPRO, PTPRU, PTPRZ1, PTX3, PXDNL, PYGB, QPCT, RAB38, RAB39A, RAB39B, RAB40B, RAD21L1, RAD51AP1, RAD54L, RADX, RAET1L, RAG1, RAI14, RAI2, RALGPS1, RAMP1, RAPGEF5, RARB, RARG, RASA3, RASAL1, RASD2, RASL11A, RASL11B, RASSF4, RASSF9, RBM11, RBM3, RBM46, RCOR2, RDH5, REEP2, RELL1, RFC3, RFLNB, RGS18, RGS22, RGS4, RGS7, RHEBL1, RHOH, RHOU, RIMBP3, RIMBP3B, RIMS1, RIN2, RIPOR3, RIPPLY2, RIT1, RNASE10, RNF103-CHMP3, RNF222, RNF223, RNF224, ROBO2, ROR1, RORB, RP1, RPL22L1, RPRM, RPRML, RPS6KA2, RRAS2, RRM2, RSAD2, RSKR, RTN1, RTN4RL2, RTP4, RUNX2, RUSC2, RYR3, S100A14, S100A3, S100G, S100P, S1PR1, S1PR3, S1PR5, SAA1, SAA2, SAA2-SAA4, SACK1B, SACK1G, SAMD11, SAMD12, SAMD3, SAMD9, SAT1, SAXO5, SBK2, SBK3, SCARA5, SCARF1, SCHIP1, SCML1, SCN1A, SCN1B, SCNN1B, SCNN1G, SCUBE1, SCUBE3, SDCBP2, SEC14L5, SEMA3F, SEMA3G, SEMA6A, SERPINA1, SERPINA3, SERPINB3, SERPINB4, SERPINB9, SERPINF2, SERPING1, SESN2, SFN, SFRP1, SFRP2, SFTPD, SFXN3, SGK1, SH2D1A, SH3BGRL2, SH3GL2, SH3RF3, SHANK3, SHH, SHISA2, SHISAL1, SIGLEC9, SIMC1, SIRPB1, SIRPB2, SIRPD, SKOR1, SLAMF9, SLC12A8, SLC13A4, SLC15A1, SLC15A3, SLC16A2, SLC16A5, SLC16A6, SLC1A4, SLC22A15, SLC22A2, SLC22A3, SLC25A21, SLC25A23, SLC25A27, SLC26A4, SLC26A8, SLC27A3, SLC2A10, SLC2A3, SLC30A10, SLC30A3, SLC35F1, SLC37A2, SLC38A4, SLC39A11, SLC40A1, SLC43A3, SLC44A3, SLC45A1, SLC47A1, SLC4A10, SLC4A4, SLC5A11, SLC5A12, SLC8A1, SLCO4A1, SLCO5A1, SLIT3, SLITRK3, SLITRK6, SLN, SLX1A, SMAD6, SMARCD3, SMCO4, SMIM10L2B, SMIM24, SMIM34, SMPD3, SMR3A, SMR3B, SMYD3, SNCB, SNPH, SOCS2, SORBS2, SORL1, SOX30, SOX9, SP140, SP9, SPAG17, SPANXA1, SPANXA2, SPANXB1, SPANXC, SPANXD, SPARCL1, SPATA17, SPATA4, SPDEF, SPDYA, SPINK1, SPINK13, SPINK4, SPINK5, SPINK6, SPINK7, SPNS3, SPOCK1, SPOCK3, SPP1, SPTLC3, SPTSSB, SPX, SRGAP3, SRGN, SRPX, SRXN1, SSPN, SSTR5, SSX1, ST3GAL1, ST3GAL3, ST3GAL5, ST8SIA1, ST8SIA5, STATH, STC1, STEAP3, STEAP4, STK26, STKLD1, STMN3, STMND1, STON2, STOX1, STRA6, STS, STX11, STXBP5L, STXBP6, SULF1, SULF2, SULT1A1, SULT1C4, SULT1E1, SUMF1, SUN2, SUSD4, SYN1, SYN2, SYNE4, SYNJ2, SYNPO, SYNPO2, SYT11, SYTL1, SYTL5, TACR1, TAFA3, TAGLN, TAS1R3, TBC1D22A, TBC1D5, TBX2, TBX4, TCEA3, TCHH, TCN1, TCP10L, TCP11, TDP2, TECPR1, TEF, TENM4, TENT5B, TERT, TEX11, TEX12, TEX14, TEX19, TEX30, TEX36, TEX48, TEX50, TFAP2C, TFAP4, TFF2, TFPI2, TG, TGIF2LX, TGM3, TH, TIMP2, TIMP4, TINAG, TJP3, TLCD3B, TLE6, TLR5, TM4SF20, TMC2, TMC5, TMEFF1, TMEM121, TMEM129, TMEM132A, TMEM139, TMEM140, TMEM150C, TMEM163, TMEM178A, TMEM184A, TMEM232, TMEM25, TMEM255A, TMEM265, TMEM270, TMEM35A, TMEM40, TMEM45B, TMEM61, TMPRSS11A, TMPRSS11B, TMPRSS11F, TMPRSS15, TMPRSS2, TMPRSS5, TMT1A, TNFAIP2, TNFAIP3, TNFRSF10C, TNFRSF6B, TNFRSF8, TNFSF12, TNFSF15, TNFSF18, TNFSF4, TNFSF9, TNIP1, TNIP3, TNK1, TNS1, TNS3, TNXB, TPCN1, TRAPPC9, TREML2, TREML4, TRERF1, TRHR, TRIM10, TRIM29, TRIM31, TRIM40, TRIM54, TRIM69, TRIM7, TRPA1, TRPC6, TSLP, TSPAN15, TSPAN18, TSPAN19, TSPAN2, TSPAN4, TSPAN7, TSPAN8, TSPEAR, TSPYL5, TTC29, TTLL1, TTYH2, TVP23A, TYMS, UBE2QL1, UBE2T, UBE3D, UCP1, UFSP1, UGT1A8, UGT2A1, UGT2A2, UGT2B10, UNC13C, UNC13D, UNC5D, UPK3BL1, VASH1, VCX3A, VCX3B, VILL, VIPR1, VNN1, VNN2, VSIG8, VSTM1, VSTM2L, VTCN1, VWA1, WASF3, WNT9A, WSCD1, WWP2, XKRX, XRCC3, YPEL4, ZBED2, ZBTB12, ZBTB34, ZBTB46, ZC3H12A, ZDHHC15, ZDHHC18, ZFAND2A, ZFP36, ZMAT4, ZNF114, ZNF117, ZNF208, ZNF233, ZNF257, ZNF33B, ZNF362, ZNF367, ZNF438, ZNF469, ZNF486, ZNF492, ZNF506, ZNF512, ZNF541, ZNF596, ZNF610, ZNF649, ZNF665, ZNF682, ZNF711, ZNF716, ZNF724, ZNF732, ZNF736, ZNF792, ZNF827, ZNF837, ZNF862, ZNF98, ZSWIM5

Column: 41419_2025_7854_MOESM2_ESM.xlsx-J_DEGs_Both_vs_MLN-Unnamed_1
Genes (453): ABCB4, ABCG4, ACOT4, ACP3, ACTBL2, ACTC1, ADAM33, ADAM8, ADAMTSL1, ADAP2, ADGRA2, ADGRB2, ADGRE1, ADORA2A, ADRA1B, AEBP1, AGT, ALDH2, ANGPTL1, ANGPTL2, ANKFN1, ANKRD33B, ANO1, ANO9, ANOS1, APLN, APOBEC3G, APOE, ARID3A, ARNT2, ARRDC4, ASB2, B3GNT4, B3GNT7, B4GALNT2, B4GALNT3, BASP1, BATF3, BCAN, BCAS1, BCL11A, BCL6B, BDKRB1, BDKRB2, BEAN1, BEND7, BEX1, BEX2, BHLHA15, BIK, BMF, BSN, BTN1A1, C10orf90, C1QL1, C1QTNF2, C2CD4C, C3, C6orf118, CA4, CACNA1G, CACNG7, CCBE1, CCDC141, CCDC148, CCDC69, CCL2, CCL20, CCL22, CD22, CD38, CD82, CDC42BPG, CDH12, CDH26, CDH5, CDK20, CEACAM5, CEACAM6, CEND1, CENPVL1, CES1, CFAP126, CGB5, CGB7, CGB8, CHRM4, CIBAR1, CIMAP2, CIMIP6, CLCNKB, CLDN23, CLEC5A, CLIC3, CLMN, CNGB1, CNN1, CNTNAP2, COBL, COL16A1, COL24A1, COL4A4, COL9A2, COXFA4L3, CPQ, CRB3, CREB3L3, CRLF1, CSF2, CSF3, CSPG4, CT83, CTAG2, CTAGE15, CX3CL1, CYB5R2, CYP24A1, CYP4F11, CYTH4, DACT3, DCT, DDN, DENND1C, DGKI, DHDH, DHH, DKK3, DLX5, DLX6, DMRT1, DMRT3, DOK4, DPF3, DZIP1, EBI3, EFEMP1, EFNB3, EGR3, EHF, EMID1, ENG, ENTPD3, EPS8L3, EVX1, FAM124B, FAM133A, FAM9B, FBXO40, FCMR, FEZ1, FEZF1, FGD3, FGF20, FIBCD1, FLI1, FMNL1, FNDC11, FNDC4, FOXA2, FOXD3, FRZB, FZD2, GAB3, GABRG1, GAL, GAL3ST1, GALNT16, GALNT5, GBP6, GIPC3, GLS2, GOLGA8T, GPR162, GPR39, GPR68, GPRIN3, GREM1, GRIN3B, GRM2, GUCY2D, GXYLT2, HCAR2, HEPHL1, HES2, HES7, HOXA1, HOXB2, HOXB3, HOXB4, HOXB5, HOXB6, HOXB8, HOXB9, HOXC10, HOXC4, HOXC5, HOXC6, HOXC8, HPCAL4, HPGD, HSD17B13, HTRA3, ICAM5, IGDCC4, IGF2, IGFBP2, IGFN1, IKBKE, IL1B, IL21R, IL22RA1, IL24, IL36G, IL37, IL6, INSYN2B, IRF6, ITGB2, ITK, JAKMIP2, JAM3, KAZN, KCNH3, KCNH5, KCNJ12, KCNJ15, KCNK13, KCNS3, KCTD8, KIAA1755, KIF12, KLC3, KLRC2, KREMEN2, KRT16, KRT6B, KRT79, KRTAP1-3, LCK, LCN2, LHX2, LPL, LRRC3, LRRN4, LUM, LVRN, LY6K, LYPD1, MAP6, MARK1, MCEMP1, MEP1B, MEPE, MGAT4A, MMP15, MPP4, MPZL2, MRAP2, MT1F, MUC5AC, MYBPC1, MYCL, MYEF2, MYOC, NAP1L3, NDRG4, NELL2, NEURL3, NEUROG2, NFE2, NKX2-1, NLGN4X, NLRP11, NMNAT3, NMUR2, NOTUM, NPFFR1, NPFFR2, NPTX1, NPW, NRXN1, NTRK1, NXF2B, NXPH3, NYAP1, ODAPH, OLFML2A, OSTN, P2RX7, P2RY6, PABPC5, PALM3, PAPLN, PAPPA, PCDH15, PCDH17, PCSK9, PDGFRA, PDPN, PDZD7, PEX5L, PGF, PHOSPHO1, PIANP, PIEZO2, PIK3AP1, PIK3CD, PIWIL2, PLA2G4D, PLCB2, PLEK, PLEKHB1, PLEKHG6, PLLP, PLPP4, PLPPR4, PLVAP, POF1B, POU2F2, PPDPFL, PPY, PREX2, PROKR1, PRSS8, PTCH2, PTGES, PTGIR, PTK7, PTN, PTPRU, RAB42, RAB6B, RAI2, RARB, RASGRP3, RASL10A, RASSF2, RBM24, RBP7, RCOR2, REEP2, REG4, RGS14, RHBG, RIMBP3, ROBO2, RORB, RTBDN, RTN1, RTN4RL2, RUNX1T1, RUNX2, S100A9, S1PR1, S1PR3, S1PR5, SAMD11, SAMD14, SAMSN1, SCN3A, SCNN1B, SCNN1G, SECTM1, SEMA6A, SEMA6B, SERPINA1, SERPINB3, SH3GL2, SHANK3, SHF, SHH, SHISAL1, SIMC1, SIRPB2, SIX3, SLC10A4, SLC15A1, SLC22A15, SLC27A3, SLC29A4, SLC38A3, SLC43A3, SLC44A3, SLC45A1, SLC52A1, SLITRK3, SMARCD3, SMIM24, SMR3A, SNCB, SPAG17, SPANXN4, SPARCL1, SPATA31H1, SPINK2, SPN, SSTR2, SSX1, ST3GAL5, ST8SIA1, STK26, STON2, STRA6, STXBP6, SUSD4, SYNC, SYT11, TAFA3, TGFBI, TGIF2LX, TH, THEMIS2, TINAG, TJP3, TLCD3B, TLR10, TMC6, TMEM119, TMEM150C, TMEM163, TMEM169, TMEM255A, TMEM35A, TMOD4, TNF, TNFAIP3, TNFSF14, TNK1, TRAF1, TRIL, TRIM29, TRPA1, TRPC4, TRPM6, TSPAN2, TSPAN7, UGT1A8, UGT2A1, UGT2A2, UNC13C, UTS2B, VAV1, VCAM1, VIPR1, VWA1, VXN, WASF3, XKRX, YPEL4, ZDHHC15, ZNF467, ZNF682, ZNF711

Column: 41419_2025_7854_MOESM2_ESM.xlsx-K_DEGs_Both_vs_shARF-Unnamed_1
Genes (1314): AADAC, ABAT, ABCA2, ABCA4, ABCA5, ABCA9, ABCB1, ABCB11, ABCC2, ABCC4, ABCC9, ABHD14A, ABI3BP, ABL2, ACE, ACKR2, ACKR3, ACMSD, ACP3, ACP6, ACP7, ACSL5, ACSM6, ACSS1, ACTBL2, ACTC1, ACTG2, ACTL10, ADAMTS12, ADAMTS16, ADAMTS5, ADAMTS6, ADAMTSL1, ADCK1, ADCY8, ADCYAP1, ADGRA2, ADGRE5, ADGRF1, ADGRL3, ADIRF, ADM, ADM2, ADTRP, AFP, AGR2, AGTR1, AIM2, AK5, AK8, AKAP12, AKAP3, AKAP5, AKR1B1, AKR1B10, AKR1B15, AKR1C1, AKR1C2, AKR1C3, AKR1C4, ALDH16A1, ALDH1A1, ALDH3A1, ALK, ALPK2, ALS2CL, AMOTL2, AMT, AMTN, ANGPT4, ANGPTL1, ANGPTL2, ANGPTL4, ANK1, ANKFN1, ANKRD1, ANKRD30A, ANKRD7, AOX1, AP1M2, APBB1IP, APLN, APOD, AQP3, AQP6, AQP8, AREG, ARG2, ARHGAP24, ARHGAP30, ARHGEF38, ARL4D, ARMC12, ARMC9, ARMH4, ARNT2, ARPIN, ARPP21, ARRB1, ARSG, ARSI, ARTN, ASB13, ASB14, ASB5, ASB9, ASS1, ATF3, ATG9B, ATP13A5, ATP1A2, ATP1B4, ATP6V0D2, ATP8A2, ATP8B1, AXIN2, AXL, B3GALT1, B3GNT4, B4GALNT3, B4GALNT4, BARX1, BATF2, BCAN, BCKDHB, BCL2A1, BEAN1, BEST1, BEST2, BEX2, BHLHA15, BHLHE41, BLVRB, BMF, BMP10, BMP3, BMP5, BRINP1, BRSK1, BSPRY, BTBD2, BTBD8, C10orf67, C11orf86, C16orf46, C16orf89, C1QTNF1, C1QTNF3, C1S, C1orf105, C1orf116, C1orf54, C20orf141, C2orf15, C2orf81, C3orf52, C3orf80, C4BPB, C4orf17, C5, C5AR1, C6orf132, C8orf34, C8orf89, C9orf72, CA1, CA9, CABLES1, CABP1, CABS1, CABYR, CACNA1S, CADPS2, CALB1, CALB2, CALCRL, CAMK1D, CAMK2N1, CAMKV, CAMP, CAMSAP3, CAPN3, CAPN8, CAPN9, CARMIL3, CASP4, CASZ1, CATSPER1, CATSPER3, CATSPERB, CATSPERZ, CAV2, CBX8, CC2D2A, CCDC141, CCDC158, CCDC170, CCDC175, CCDC183, CCDC190, CCDC30, CCDC85A, CCIN, CCL20, CCL26, CCN4, CCN5, CCNA1, CCND1, CCND2, CCNE2, CCT6B, CD247, CD274, CD36, CD40, CD68, CD86, CD96, CDC20, CDH12, CDH13, CDH19, CDH22, CDH24, CDH26, CDH3, CDK5RAP2, CDKN1A, CDSN, CEACAM3, CEACAM5, CELSR2, CEMIP, CES1, CFAP161, CFAP206, CFAP210, CFAP44, CFAP45, CFAP58, CFAP70, CFD, CFHR1, CGA, CHAC1, CHGA, CHRNA6, CHRNA9, CIBAR2, CIDEC, CILP, CIMAP2, CKMT2, CLCA2, CLCF1, CLDN1, CLDN10, CLDN16, CLDN2, CLDN3, CLEC12B, CLEC18C, CLEC19A, CLEC1A, CLEC1B, CLIP4, CLTRN, CLYBL, CMBL, CMKLR2, CNGA1, CNN1, CNTN1, CNTN5, COA6, COL11A1, COL15A1, COL18A1, COL1A2, COL4A3, COL4A5, COL5A2, COL6A1, COL9A3, COLEC10, CORO6, COX6B2, CP, CPA2, CPA4, CPEB2, CPLX1, CPPED1, CPS1, CPZ, CREB3L1, CREB3L3, CREM, CRYBG2, CSF2, CSF3, CSGALNACT1, CSGALNACT2, CSMD2, CSMD3, CSN1S1, CSRP3, CSTA, CT83, CTAGE4, CTAGE8, CTH, CTSO, CX3CL1, CXCL1, CXCL10, CXCL17, CXCL2, CXCL3, CXCL5, CXCL6, CXCL8, CYB5D2, CYP19A1, CYP24A1, CYP26B1, CYP2U1, CYP4F11, CYP4F3, CYTIP, DACT1, DAND5, DAPK1, DAPP1, DAW1, DCHS2, DCLK1, DCLK2, DCSTAMP, DDI2, DDIT3, DDN, DDX10, DEFB114, DEPTOR, DGKH, DGKI, DHRS2, DHRS3, DIO2, DIRAS3, DKK3, DLC1, DLX2, DLX4, DMBT1, DMBX1, DNAAF1, DNAH1, DNAH10, DNAJB4, DNASE2B, DRC1, DRGX, DUSP1, EBF1, ECM1, EDN1, EDN2, EDNRB, EEFSEC, EEPD1, EFNB3, EFR3B, EGF, EGFLAM, EGR1, EGR2, EHD3, EHF, EID3, EIF5A2, ELAPOR1, ELF3, ELOVL7, EML5, ENPEP, ENPP2, ENPP3, ENTPD2, ENTPD3, ENTPD7, EPGN, EPHA1, EPHA10, EPHB2, EPS8L1, EPYC, EREG, ERGIC1, ERMN, ERO1B, ESM1, ESPN, ESR1, ESRRB, EVI2A, EVI2B, EXOC4, F2R, F2RL2, F2RL3, F3, F5, FAAH, FABP4, FAM131B, FAM135B, FAM13C, FAM167B, FAM171B, FAM177B, FAM20A, FAM24B, FAM25A, FAM3D, FAM43B, FAM78A, FAM78B, FAM9B, FAT3, FAXDC2, FCGBP, FCGR3B, FCRLA, FCRLB, FERMT3, FGD6, FGF14, FGF16, FGF19, FGF21, FGF5, FGG, FGL2, FILIP1, FKBP7, FLNC, FLRT1, FLVCR2, FN1, FNDC10, FNDC5, FOS, FOSB, FOXG1, FOXL2NB, FREM1, FSCN1, FSIP2, FSTL4, FTCDNL1, FUT1, FUT3, FXYD3, FYB1, FZD2, GABRA6, GABRG1, GABRG3, GABRQ, GAGE12F, GAL, GALNT10, GALNT18, GALNT5, GAMT, GARIN5A, GAS2, GASK1B, GAST, GBP5, GBP6, GBP7, GCKR, GCLM, GCNA, GCNT3, GCSAML, GDAP1L1, GDPD1, GDPD4, GGACT, GGT1, GIPC2, GJA10, GJC2, GK, GKN2, GLA, GLI3, GLIPR1, GLP2R, GLRA3, GLS2, GLYATL2, GLYATL3, GMDS, GNA14, GNAO1, GNG11, GNG7, GNGT2, GNRH1, GOT1, GP9, GPA33, GPAT3, GPC2, GPC4, GPD1L, GPER1, GPNMB, GPR156, GPR3, GPR35, GPR37L1, GPR4, GPR65, GPR84, GPSM3, GPX2, GRAMD1B, GRAP, GRIA2, GRM2, GSDMC, GSG1, GSTM5, GTPBP2, GYS2, H2AB1, H2AB3, H4C9, HACD4, HAO1, HAPLN1, HAS3, HBEGF, HCAR1, HDC, HDGFL3, HECW1, HES1, HES6, HGF, HHIP, HHIPL2, HID1, HIVEP3, HKDC1, HMGCS2, HMOX1, HOXA1, HOXA13, HOXB13, HOXB2, HOXB9, HPD, HPGD, HPSE, HR, HRG, HSD11B2, HSD17B2, HSPA2, HSPG2, HTR1D, HTR1E, HTR2B, HTRA1, HTRA3, HUS1B, HVCN1, IFFO1, IFNG, IFRD1, IGF1, IGFBP5, IL11, IL12A, IL13RA2, IL1A, IL1R2, IL24, IL33R, IL36A, IL37, IL6, IL7R, IMMP2L, INHBA, INHBE, INSL4, IQCF1, IQGAP2, IRF7, ISL2, ISM2, ITGAX, ITGB4, ITGBL1, JAG2, JAKMIP3, JAM2, JDP2, JPH4, KAT14, KAT2B, KAZALD1, KCND2, KCNE3, KCNE4, KCNF1, KCNJ2, KCNJ6, KCNK10, KCNK12, KCNK9, KCNN4, KCNT2, KCNU1, KCTD4, KDR, KHK, KIAA0825, KIAA1210, KIAA1755, KIF5A, KISS1, KISS1R, KL, KLHDC1, KLHDC7B, KLHL41, KMO, KPRP, KREMEN2, KRT16, KRT17, KRT34, KRT39, KRT81, KRT83, KRT86, KRTAP1-5, KRTAP13-2, KRTAP2-3, KRTAP20-2, KRTAP21-2, KRTAP3-1, KRTAP4-4, KRTAP4-9, KRTAP7-1, KSR2, KYNU, LACC1, LAMA1, LAMA4, LAMB3, LAX1, LBH, LCE5A, LCK, LCN1, LFNG, LGR5, LHPP, LILRB1, LIMCH1, LINGO2, LITAF, LONRF1, LOXL1, LRFN5, LRG1, LRMDA, LRP1B, LRRC15, LRRC24, LRRC31, LRRC4B, LRRC73, LRRD1, LRRN3, LSAMP, LY6K, LY9, LY96, LYPD3, LYZ, MACROD1, MACROD2, MAFA, MAFF, MAFG, MAFK, MAG, MAGEA10, MALL, MAML2, MAMLD1, MAOB, MAP2, MAP2K6, MAP6, MAPT, MATN3, MATN4, MBOAT4, MCAM, MCF2L2, MCMDC2, MDGA1, MDGA2, MDH1B, MEIOB, MEOX1, MEPE, METTL25, MFAP2, MFNG, MGAT4A, MICB, MIOX, MISP, MLF1, MLLT11, MMEL1, MMP10, MMP12, MMP15, MMP17, MMP20, MMP28, MMP3, MN1, MNS1, MOB3B, MOB3C, MOV10L1, MOXD1, MPZ, MROH2A, MROH6, MS4A2, MS4A3, MSI2, MSMP, MSRA, MSTN, MT-ND6, MT1F, MTHFD2L, MUC19, MUC5AC, MUC5B, MUC7, MUSK, MXD1, MYB, MYBPC1, MYC, MYCT1, MYH14, MYO15B, MYO16, MYO1D, MYOC, MYOZ2, MZB1, N4BP3, NABP1, NAIP, NAV1, NAV3, NCF2, NDN, NDST4, NEBL, NEFL, NEIL3, NEK6, NELL2, NES, NFKBIZ, NGEF, NHLH1, NHS, NIPAL2, NIT1, NKAIN1, NKAIN3, NKX2-1, NLRC4, NLRP10, NLRP12, NME5, NNMT, NOG, NOL4, NOS3, NPAS2, NPIPA3, NPR1, NPTX1, NPTXR, NPY1R, NR1I2, NR4A2, NRAP, NRCAM, NREP, NRG1, NRG2, NRN1L, NSUN3, NT5DC1, NTMT2, NTN1, NTN5, NTRK2, NTS, NTSR1, NWD1, ODAM, ODF1, OLAH, OLFM2, OLR1, OR2L3, OR2M2, OR2M3, OR2M5, OR8D1, OSBPL5, OSCAR, OSGIN1, OSGIN2, OSTN, OTOF, OTOGL, OVCH1, P2RX5, P2RX7, P2RY2, PABPC5, PACSIN1, PADI3, PALLD, PALMD, PAPLN, PARD3B, PAX5, PBX1, PBX4, PCDH10, PCDH12, PCDH7, PCDHA8, PCDHB1, PCDHGA10, PCDHGA11, PCDHGA9, PCDHGB4, PCDHGB7, PCSK5, PDCD1LG2, PDE1C, PDGFB, PDZD7, PEAR1, PECAM1, PGR, PHACTR3, PI16, PI3, PIK3C2G, PINLYP, PITX3, PIWIL1, PKDCC, PKHD1, PKIB, PKP3, PLAAT2, PLCB2, PLCH2, PLCXD2, PLCXD3, PLCZ1, PLD1, PLEKHB1, PLET1, PLK1, PLK3, PLLP, PLN, PLPP7, PMAIP1, PMFBP1, PODXL2, POTEB3, POU2F2, POU3F2, PPARGC1A, PPBP, PPIAL4A, PPL, PPM1H, PPP1R15A, PPP1R1B, PPP2R2B, PRAC1, PRDM1, PRDM16, PRDM9, PRDX2, PREX2, PRG4, PRICKLE2, PRKAR1B, PRKN, PRND, PROKR1, PROM1, PRR15, PRUNE2, PSD2, PSD3, PSG9, PTGDR, PTGR1, PTGS2, PTHLH, PTPN18, PTPN22, PTPRC, PTPRD, PTPRO, PTPRZ1, PXDNL, PYGB, QPCT, RAB38, RAB39B, RAB40B, RAD51AP1, RADX, RAET1L, RAMP1, RARB, RASAL1, RASL11A, RASSF9, RBKS, RBM11, RBM3, RCAN2, RCOR2, RDH12, REG4, RELL1, RFPL4A, RFX8, RGS18, RGS22, RGS4, RGS7, RGS9, RHAG, RHEBL1, RHOH, RHOJ, RHOU, RIMBP3, RIPOR2, RIPPLY2, RIT1, RNASE10, RND3, RNF103-CHMP3, RNF222, RNF223, RNF224, ROR1, ROS1, RPRM, RRAS2, RSAD2, RSKR, RTL9, RUSC2, RYR3, S100A14, S100A4, S100A9, S100G, S100P, SACK1A, SACK1B, SACK1D, SACK1G, SAMD9, SAPCD2, SARDH, SAT1, SBK2, SBK3, SCARA5, SCARB1, SCFD2, SCHIP1, SCN1A, SCN3A, SCNN1A, SCNN1B, SCNN1G, SCUBE3, SDCBP2, SEC14L5, SELENBP1, SEMA3D, SEMA3F, SEMA3G, SEMA5A, SERPINA1, SERPINB2, SERPINF2, SESN2, SFN, SFRP1, SFRP2, SFXN3, SGSM1, SH2D1A, SH3RF3, SHISA2, SIGLEC9, SKOR1, SLAMF9, SLC10A5, SLC12A8, SLC13A4, SLC14A1, SLC16A2, SLC1A3, SLC1A4, SLC22A15, SLC22A16, SLC22A3, SLC25A18, SLC25A21, SLC25A23, SLC25A27, SLC25A34, SLC26A8, SLC27A3, SLC2A10, SLC2A3, SLC2A9, SLC30A3, SLC38A4, SLC38A8, SLC40A1, SLC46A1, SLC4A4, SLC5A11, SLC7A7, SLCO1B3, SLCO2B1, SLCO4A1, SLCO4C1, SLCO5A1, SLN, SMAD6, SMARCD3, SMIM34, SMR3A, SMR3B, SMYD3, SORL1, SOX18, SP140, SP6, SP9, SPANXA1, SPANXA2, SPANXB1, SPANXC, SPANXD, SPARC, SPARCL1, SPATA4, SPDEF, SPDYA, SPHK1, SPINK1, SPINK13, SPINK4, SPINK5, SPINK6, SPINK7, SPMAP2, SPMAP2L, SPNS3, SPP1, SPRED3, SPTLC3, SPTSSB, SPX, SRGN, SRPX2, SRXN1, SSTR5, ST3GAL6, ST6GAL1, ST6GAL2, ST6GALNAC2, ST8SIA5, STATH, STEAP1B, STEAP3, STK17B, STKLD1, STMN3, STMND1, STON2, STOX1, STX11, STYK1, SULF2, SULT1E1, SUMF1, SUN2, SUN3, SUSD4, SVEP1, SYN2, SYNPO2, SYTL5, TACR1, TAGLN, TAGLN3, TAS1R3, TAS2R31, TBC1D22A, TBX4, TCEA3, TCF7, TCIM, TCN1, TCP10L, TDP2, TEF, TENM4, TENT5B, TERT, TEX30, TEX36, TEX50, TFAP4, TFEC, TFF1, TFF2, TFPI2, TG, TGFBI, TH, THEM6, TIMP2, TIMP4, TINAG, TLCD3B, TLR1, TLR6, TM4SF19, TM4SF20, TMC2, TMC5, TMC8, TMEM117, TMEM121, TMEM129, TMEM139, TMEM140, TMEM163, TMEM184A, TMEM198, TMEM217, TMEM232, TMEM255A, TMEM265, TMEM40, TMEM45B, TMEM47, TMEM92, TMOD1, TMPRSS11A, TMPRSS11B, TMPRSS11F, TMPRSS3, TMPRSS7, TMT1B, TNF, TNFAIP6, TNFRSF18, TNFRSF9, TNFSF10, TNFSF12-TNFSF13, TNFSF18, TNFSF9, TNIP3, TNS1, TRAPPC9, TREML2, TREML4, TRERF1, TREX2, TRHR, TRIM10, TRIM29, TRIM54, TRIM7, TRPA1, TRPC5OS, TRPC6, TRPV3, TSLP, TSPAN15, TSPAN18, TSPAN19, TSPAN2, TSPAN4, TSPAN7, TSPAN8, TSPEAR, TSSK3, TTLL1, TTN, TTYH2, TVP23A, TXNRD1, TXNRD3, UBASH3A, UBE3D, UCP1, UFSP1, UGT1A1, UGT1A8, UGT2A1, UGT2A2, UGT2B17, UNC13C, UNC13D, UNC5C, UNC5D, UPK1B, UPK3BL1, UPP1, UTS2, VASH1, VGLL3, VIL1, VILL, VNN1, VNN2, VSIG2, VSIG8, VSTM1, VTCN1, VWA1, WFDC12, WNT10B, WNT8B, WWP2, XXYLT1, ZBTB12, ZBTB34, ZBTB43, ZC3H12A, ZC3H12B, ZDHHC11, ZDHHC11B, ZDHHC18, ZFAND2A, ZNF114, ZNF233, ZNF33B, ZNF362, ZNF385A, ZNF438, ZNF467, ZNF469, ZNF512, ZNF568, ZNF618, ZNF665, ZNF697, ZNF829, ZNF837, ZNF98, ZYX
